Paper: PMC12573420
Gene lists read by software from the paper's tables and supplementary files (Rummagene). Names were converted to human gene symbols, whatever the organism studied; row order is not kept.

Column: jcp-78-11.nxml-Table_1-DNA_hotspots
Genes (14): AKT2, ALK, AKT1, AKT3, ERBB3, CDK4, AR, ERBB2, BRAF, ERBB4, ARAF, EGFR, CHEK2, CTNNB1

Column: jcp-78-11.nxml-Table_1-Copy_number_variants
Genes (13): FGFR2, ESR1, KIT, FGFR4, MAP2K1, HRAS, FGFR3, GNAS, IDH1, IDH2, FLT3, FGFR1, KRAS

Column: jcp-78-11.nxml-Table_1-Fusions
Genes (13): RET, MET, NTRK3, NTRK2, PIK3CA, NRAS, ROS1, PDGFRA, MAP2K2, RAF1, NTRK1, TP53, PTEN

Column: jcp-78-11.nxml-Table_1-Unnamed_3
Genes (10): EGFR, AR, FGFR2, MET, KRAS, ERBB3, FGFR3, PIK3CA, FGFR1, ERBB2

Column: jcp-78-11.nxml-Table_1-Unnamed_4
Genes (9): FGFR3, FGFR1, FGFR2, ESR1, NRG1, BRAF, MET, ALK, NTRK1

Column: jcp-78-11.nxml-Table_1-Unnamed_5
Genes (9): NTRK2, NUTM1, EGFR, RET, RSPO2, AR, RSPO3, NTRK3, ROS1
